Paper: PMC7722038
Source: Rummagene, which extracts columns of genes from supplementary tables. Genes are given as human symbols even where the study used another organism, and not in the table's order.

Column: v1.xml-Table_5-Gene; v1.xml-Table_5-EnsemblGeneID
Genes (15): APOBR, CD63, RAB31, PLA2G4C, C1orf122, SLC22A15, FTH1, CPEB4, CTSZ, IGF2R, BMAL2, EMILIN2, SIGLEC9, C5AR1, MFSD1
